Paper: PMC11166368
Source: Rummagene, which extracts columns of genes from supplementary tables. Genes are given as human symbols even where the study used another organism, and not in the table's order.

Column: ACEL-23-e14115.nxml-TABLE_2-Gene_name
Genes (22): CAV3, CDH15, CDK5R1, CHRNA1, CHRND, CHRNE, DES, EFNA2, GADD45A, KCNC3, MUSK, MYOG, NCAM1, NEFM, NRG1, P2RX7, RAPSN, RUNX1, SCN4A, SCN5A, SERPINE2, THBS4

Column: ACEL-23-e14115.nxml-TABLE_3-Gene_name
Genes (16): AGRN, AKAP1, APP, CDK5, EPHA4, EPHA7, F2R, KCNC3, LRP4, MYH10, MYH9, PSEN1, SPOCK1, SV2A, THBS4, UTRN
